Paper: PMC12294516
Gene lists read by software from the paper's tables and supplementary files (Rummagene). Names were converted to human gene symbols, whatever the organism studied; row order is not kept.

Column: ijms-26-06658.nxml-Table_1-Gene
Genes (7): ACSL4 ALOX15 FTH1 FTL GPX4 SLC7A11 TFRC
